Paper: PMC9492672 (part 28 of 35)
Gene lists read by software from the paper's tables and supplementary files (Rummagene). Names were converted to human gene symbols, whatever the organism studied; row order is not kept.

Column: 41467_2022_33140_MOESM5_ESM.xlsx-322320_3_data_set_6842449_rh6lh-NEU_PG_m1
Caption: segregation, we identified pathways that are differentially weighted in each microglia subtype using gene module**2**  Supplementary Data 2
Genes (917): AARS1, AARS2, ABHD17B, ABHD8, ABRACL, ACADM, ACOT13, ACTA1, ACTR10, ACTR2, ADNP, ADSS2, AHRR, AHSA1, AIP, AKAP17A, AKIP1, AKIRIN2, ALAS1, ALDH9A1, AMACR, AMOT, ANAPC16, ANKRD34C, ANKRD40, ANKRD46, ANKRD9, ANTKMT, AP1M1, AP3M2, APBB1, APEH, APIP, ARF5, ARHGAP35, ARHGDIA, ARHGEF9, ARPC3, ARPC5, ARPP19, ASB13, ASB8, ASNSD1, ATAT1, ATF4, ATG101, ATG12, ATMIN, ATP5F1B, ATP5F1C, ATP5MC1, ATP5PB, ATP6V1A, ATP6V1B2, ATP6V1F, ATP6V1G1, ATXN7L3, AURKAIP1, AVPI1, AZIN1, BAG1, BASP1, BCAN, BCCIP, BCORL1, BEX3, BEX4, BHLHE40, BIRC5, BLMH, BLOC1S2, BLVRB, BNIP1, BNIP3, BOLA1, BOLA3, BRF2, BRI3, BRPF3, BTBD3, BTBD8, BTF3, BUB3, BZW1, C11orf91, C12orf57, C12orf76, C1orf52, C1orf53, C2orf72, C5orf24, C8orf33, C8orf88, CABLES2, CALM2, CAMK1, CAMK2A, CAMKK1, CAMLG, CAP2, CAPN1, CAPZA2, CAPZB, CARS1, CASTOR1, CBR1, CBX4, CBX6, CBX7, CCDC106, CCDC107, CCDC124, CCDC127, CCDC184, CCDC25, CCDC32, CCDC51, CCDC59, CCDC9, CCDC92, CCM2, CCSAP, CDC14B, CDC37L1, CDC42EP5, CDC45, CDK16, CDK5, CDK5RAP3, CDKN1A, CDKN1B, CDKN2D, CENPV, CEP15, CERK, CFAP298, CFAP36, CFL2, CGREF1, CHAC1, CHMP1A, CHMP2A, CHMP3, CHMP5, CHMP7, CHN1, CHST1, CHST10, CIAO2B, CIAPIN1, CIB2, CIPC, CIRBP, CITED1, CKAP4, CKB, CLIP3, CLK2, CLN6, CLPP, CLTA, CLTC, CMPK1, CMPK2, CNRIP1, COASY, COL4A6, COMMD3, COMMD6, COMMD8, COMTD1, COPE, COPS6, COPS7A, COPS8, CORO1A, COX5B, COX6A2, COX7A2, COX7A2L, CREBL2, CSDE1, CSK, CSNK1D, CSTF1, CTSD, CUEDC2, CWC15, CXorf38, CYB5B, CYSTM1, DACT3, DAD1, DBP, DCTN2, DCUN1D5, DDN, DDX1, DDX24, DDX27, DDX3X, DDX42, DDX5, DDX60L, DENND4B, DHX40, DHX9, DIRAS2, DKC1, DKK1, DLG3, DMAC1, DMAC2L, DMAP1, DNAAF2, DNAJB4, DNAJB6, DNAJC24, DNAJC7, DNPH1, DNTTIP1, DPCD, DPM3, DPYSL2, DRAP1, DSTN, DUSP1, DUSP23, DUSP6, DUSP8, DVL3, DYRK1B, EAF1, EAPP, EBNA1BP2, ECSIT, EEF1A2, EEF1E1, EEF1G, EFR3A, EGR1, EGR2, EGR3, EIF2B2, EIF2B4, EIF2B5, EIF3B, EIF3G, EIF3K, EIF4G1, ELAC1, ELAVL1, ELOA, ELOC, ELOF1, EMC9, EML2, EMX1, ENO2, ENSA, ERCC2, ERRFI1, ESRRA, ETV2, FABP3, FADD, FAHD1, FAM133A, FAM174B, FAM178B, FAM217B, FAM219A, FAM220A, FAM241B, FAM32A, FAM53C, FBL, FBXL15, FBXO6, FBXW7, FEM1B, FHL1, FHL3, FIS1, FKBP3, FKBPL, FLAD1, FLOT2, FMC1, FNDC5, FOXG1, FSAF1, FSCN1, GALE, GALK1, GAS2L1, GDAP1, GDAP1L1, GDI1, GDI2, GEMIN4, GET4, GGNBP2, GGPS1, GIN1, GIPC1, GLI4, GLOD4, GMFG, GNA15, GNAZ, GNB1, GOLGA2, GOLGA7, GORASP2, GOT1, GPD1L, GPI, GPN3, GPR107, GRAMD1A, GRB2, GRIPAP1, GRK2, GTF2A2, GUK1, H1-10, H1-4, H2AZ1, HAGHL, HAMP, HAPSTR1, HARS1, HBQ1, HDAC11, HEBP1, HECA, HEY1, HIKESHI, HOOK3, HP1BP3, HPRT1, HRAS, HRH3, HSD17B10, HSP90AA1, HSPA9, HTATSF1, HTD2, HTR5A, ID2, IDH1, IDH3B, IFIT2, IFT22, IGIP, IK, IMP4, ING2, INO80C, INO80E, INTS2, IPO13, IPO5, IPO7, IQCH, IRAK1, IRF2BP2, IRF7, IRGQ, JADE2, JMJD6, JUN, JUND, KAT14, KBTBD3, KCNA2, KICS2, KIF9, KLC1, KLF9, KLHL26, KPNB1, KPTN, KRT17, L3MBTL2, LAG3, LAMB4, LAMTOR3, LENG1, LGALSL, LIMK1, LIN7B, LIPT1, LITAF, LLPH, LMO4, LRRC42, LRWD1, LSM5, LUZP1, LYSMD2, LZTS1, LZTS2, LZTS3, MAGED1, MAGOHB, MAP1A, MAP1B, MAP2K1, MAP2K3, MAP7D1, MAP7D2, MARCKS, MARF1, MATK, MCFD2, MCM7, MCUR1, MECP2, MED10, MED19, MED21, MED25, MED29, METTL26, MFN2, MGST3, MNT, MOAP1, MOB1A, MOCS2, MOSPD1, MPDU1, MPG, MPI, MPP1, MRI1, MRPL10, MRPL22, MRPL37, MRPL40, MRPL42, MRPL44, MRPL51, MRPL55, MRPS10, MRPS16, MSL3, MT3, MTCH1, MTERF3, MTFR1L, MTIF3, MTMR14, MTPN, MTRF1L, MTX1, MVD, MYG1, MYL12B, MZT1, NAA10, NAA38, NAGK, NAP1L2, NAP1L4, NAPA, NARS1, NCDN, NCOA7, NDUFA12, NDUFA13, NDUFA6, NDUFA8, NDUFAF1, NDUFB2, NDUFB3, NDUFB5, NDUFB7, NDUFB9, NDUFS2, NDUFS3, NDUFS8, NDUFV1, NDUFV3, NECAB3, NEFH, NEFL, NEFM, NEK2, NENF, NFKBIB, NFKBIL1, NGRN, NIT1, NME1-NME2, NOL7, NOP16, NPEPL1, NR1D1, NR1D2, NR1H2, NR2C2AP, NRIP3, NRN1, NSD2, NSF, NSFL1C, NSUN5, NTAQ1, NUAK1, NUCKS1, NUDC, NUDT11, NUDT14, NUDT16, NUDT22, OAT, OBSL1, ODC1, OPLAH, OSER1, OTOS, OTUB1, OXSM, PA2G4, PACSIN1, PAF1, PAFAH1B2, PAM16, PATZ1, PAXX, PBDC1, PCIF1, PCNA, PDAP1, PDCL, PDE12, PDHA1, PDP1, PDZD11, PELP1, PER3, PES1, PFDN2, PFDN6, PFKP, PGP, PHAX, PHB1, PHF13, PHF23, PHF24, PHF7, PHYHIP, PIBF1, PIGS, PIK3R1, PIM1, PIP4K2B, PKIG, PLAAT5, PLEKHJ1, PLK2, PM20D2, PNKD, PNMT, PNPO, POFUT4, POLD2, POLE4, POLR2G, POP4, POU3F2, PPA1, PPCS, PPIE, PPP1R3F, PPP1R9B, PPP2CB, PPP2R5D, PPP3CB, PPP6C, PRCC, PRDM2, PRELID1, PRKAB1, PRKACB, PRKAR1A, PRKCG, PRPF19, PRPF31, PRRT2, PSMA1, PSMA4, PSMB1, PSMB10, PSMB2, PSMB5, PSMB6, PSMC3, PSMC5, PSMD10, PSMD13, PSMD14, PSMD2, PSMD3, PSMD4, PSMD7, PSMD8, PSTPIP1, PTGES2, PTP4A1, PTP4A2, PURA, PUS7L, PXDNL, PYM1, PYURF, QDPR, R3HCC1, RAB14, RAB15, RAB18, RAB29, RAB2A, RAB39B, RAB5A, RAB5IF, RAB6A, RAD1, RALBP1, RASL11B, RBAK, RBBP5, RBBP7, RBIS, RBM38, RBM39, RBPMS2, RDH5, REEP4, RELA, RESP18, RFX5, RFXAP, RGCC, RGS4, RMI1, RNASEH2C, RND1, RNF11, RNF146, RNF167, RNF185, RNF208, RNF25, RNF44, RNF6, RNMT, ROMO1, RPL17, RPL27, RPL31, RPL38, RPL9, RPP40, RPS18, RRAGC, RSRC2, RTCB, RTF1, RTN2, RUNDC3A, RUSC1, RUSC2, RWDD2A, S100A16, SAC3D1, SALL2, SAP18, SBDS, SBK1, SCAND1, SCRN2, SCRT1, SCYL1, SDHD, SDR42E1, SEC61G, SELENBP1, SELENOS, SERGEF, SERTAD1, SETD6, SETD7, SETD9, SETMAR, SF3B2, SF3B4, SFXN3, SHD, SHISA4, SIRAL1, SKIC8, SLBP, SLC25A11, SLC25A14, SLC25A22, SLC25A3, SLC25A39, SLC27A5, SLC30A6, SLC35H1, SLU7, SMARCA5, SMARCD1, SMG8, SMG9, SMS, SMU1, SNAP25, SNRNP35, SNRPD1, SNRPD3, SNW1, SNX10, SNX12, SNX3, SOAT1, SPAG7, SPART, SPATA20, SPDEF, SPRYD7, SRI, SRP14, SRP9, SRPRA, SRSF6, SRSF9, ST6GALNAC4, ST6GALNAC6, STARD10, STIP1, STK36, STMN2, STOML2, STRAP, STRIP1, STX6, STXBP1, SUCLA2, SUPT5H, SYCE1, SYCE1L, SYF2, SYNPO, TACC2, TADA3, TAF7, TAGLN3, TARS3, TBC1D10A, TBC1D7, TCEAL2, TCEAL5, TCF25, TEF, TEPSIN, TERF2IP, TEX30, TFIP11, TGFBR3L, THAP1, THAP7, THOC3, THRA, THTPA, THUMPD1, THYN1, TIMM8B, TKT, TLCD3B, TMED3, TMEM109, TMEM160, TMEM214, TMEM219, TMEM229A, TMEM42, TMEM98, TMOD2, TNIP1, TNNC1, TOB1, TOMM34, TP53INP2, TRAF2, TRAPPC3, TRAPPC4, TRIB2, TRIM2, TRIM3, TRIM8, TSC22D3, TSEN34, TSFM, TSLIG3A, TSTD1, TTC1, TTC32, TTC9, TTC9B, TUBA4A, TUBA8, TUBB, TUBB2A, TUBB4A, TUBB4B, TXN2, TXNDC12, TYMP, UBA1, UBAC1, UBALD1, UBE2I, UBE2J1, UBE2Q1, UBE2S, UBQLN2, UBQLN4, UBTF, UBXN1, UBXN6, UGP2, UNC119B, UQCC2, UQCRB, UQCRC1, URGCP, UROD, USF2, USP1, USP11, USP19, USP2, USP22, USP39, USP5, UTP3, VAMP4, VAMP7, VBP1, VDAC1, VDAC3, VMA22, VPS11, VPS18, VPS25, VPS37D, VRK3, VSNL1, WASHC3, WASL, WBP11, WDR24, WDR45, WDR47, WDR74, WDR82, WSB2, XPNPEP1, XPOT, YARS2, YKT6, YPEL5, YTHDC1, YTHDF1, YTHDF2, YWHAB, YWHAG, YWHAH, YWHAQ, YY1, ZBED5, ZBED8, ZBTB37, ZBTB47, ZBTB7A, ZC3H14, ZC3H15, ZCCHC10, ZCWPW1, ZFAND1, ZFAND5, ZMIZ2, ZMYND19, ZNF195, ZNF212, ZNF32, ZNF358, ZNF385A, ZNF397, ZNF408, ZNF503, ZNF518A, ZNF639, ZNF687, ZNF771, ZNF785, ZNF84, ZNHIT1, ZNHIT2, ZPR1, ZWINT

Column: 41467_2022_33140_MOESM5_ESM.xlsx-322320_3_data_set_6842449_rh6lh-NEU_PG_m2
Caption: segregation, we identified pathways that are differentially weighted in each microglia subtype using gene module**2**  Supplementary Data 2
Genes (972): ABCA3, ABCA7, ABCC1, ABCD1, ABHD18, ABRA, ACACA, ACAD10, ACBD4, ACER2, ACLY, ACO2, ACOT6, ACSS2, ADAM18, ADAP1, ADCK1, ADCY6, ADSL, AFG3L2, AGAP1, AGMAT, AGO2, AGO4, AIRE, AK3, AKAP10, AKAP8L, AKT2, ALDH3A2, ALDH6A1, ALDH7A1, ALG8, ALKBH8, ALOXE3, AMN1, ANKEF1, ANKFY1, ANKH, ANKRD11, ANXA6, AP1B1, AP3D1, AP4S1, APBA3, APCDD1L, AQP8, AREL1, ARFGAP3, ARFGEF2, ARHGAP39, ARHGAP45, ARL8A, ARMC1, ARMH1, ARMH3, ARRB1, ARRDC3, ARSB, ARSG, AS3MT, ASB5, ASCC2, ASH2L, ASIP, ASMT, ASMTL, ATCAY, ATG13, ATG4D, ATL3, ATP6V0A1, ATP6V0A2, ATP8B2, ATP9A, AXIN1, BAAT, BACE1, BAD, BAHCC1, BBOF1, BCAR1, BCAS4, BCAT2, BCL2L12, BCL2L13, BCL2L15, BCL7A, BCL7B, BCL7C, BEND3, BFAR, BICRAL, BOK, BORCS5, BPHL, BRCA1, BRCC3, BRI3BP, BRIP1, BSDC1, BTBD16, BTBD2, BTN2A2, C10orf143, C15orf40, C16orf95, C19orf44, C21orf58, C2orf42, C2orf68, C3orf62, C9orf43, CA5A, CABIN1, CACNG7, CACNG8, CALCB, CAMSAP3, CAPN15, CARF, CARM1, CASC3, CASP3, CASP6, CASTOR2, CATSPERD, CATSPERG, CBFA2T2, CBL, CCAR1, CCDC142, CCDC157, CCDC181, CCDC200, CCDC30, CCDC61, CCL24, CCT6B, CD164L2, CDC42BPB, CDK3, CDK5RAP1, CEP104, CEP250, CEP295, CEP63, CEP85, CERS4, CERS5, CFAP20, CFAP263, CFAP300, CFAP44, CFAP61, CHAF1A, CHAF1B, CHD8, CHEK2, CHERP, CHID1, CHPT1, CILP, CILP2, CIMIP6, CIZ1, CLCN7, CLDN15, CLEC17A, CLIP2, CLTB, CNBD2, CNNM2, CNNM4, CNOT10, CNOT11, CNTRL, COG7, COLEC11, COMT, COQ9, COX19, CPSF7, CR1L, CRCP, CREBBP, CRK, CROCC, CRTC2, CRYL1, CS, CSE1L, CST7, CSTPP1, CTCF, CTDSP2, CTDSPL2, CTH, CTSK, CTSS, CTU2, CUEDC1, CUL4A, CYS1, DAG1, DAP3, DBF4B, DCAF1, DCAF10, DCAF12, DCAF4, DCAF7, DEAF1, DENND10, DENND6B, DERA, DESI1, DGKA, DGLUCY, DHDDS, DHRS7B, DHRSX, DHTKD1, DHX30, DHX33, DHX37, DHX57, DIP2C, DIS3L, DLGAP5, DMPK, DMTN, DNAAF9, DNAJB12, DNAJC11, DNAJC18, DNAL1, DNASE1L1, DNM2, DNPEP, DOT1L, DPP9, DRC10, DRC5, DRC9, DRG1, DSTYK, DTD2, DUS2, DUSP26, EBI3, EBPL, ECHDC3, EDEM2, EDRF1, EFCAB6, EFNA4, EFTUD2, EHMT1, EIF2AK1, EIF2B1, EIF3D, EIF3I, EIF4ENIF1, ELAVL3, ELL, ENGASE, ENTPD5, ENTPD6, EPS15L1, ERGIC3, ERI3, ERICH1, ERMAP, ESYT1, ETNK2, EVI5L, EXD3, EXOSC10, EZH1, FAM193A, FAM193B, FAM216A, FAM222B, FANCA, FANCD2, FANCM, FBXL14, FBXL18, FBXL19, FBXL20, FBXO15, FBXO2, FBXO42, FGGY, FHIP2B, FIRRM, FKBP7, FKBP9, FLYWCH1, FNBP4, FOXK1, FOXK2, FPGS, FRMD8, FUBP3, FXN, FXR2, GABPB2, GAMT, GANAB, GAPVD1, GARIN1A, GARRE1, GATAD1, GBF1, GCM2, GCSAM, GEMIN2, GGA2, GIT2, GLE1, GLTP, GLYR1, GMEB1, GMEB2, GNA11, GNA12, GNAI3, GOLM1, GOLM2, GOLPH3L, GOLT1A, GPATCH1, GPKOW, GPR137B, GRIK5, GRK4, GRK6, GSG1, GSR, GSTCD, GSTO2, GTF2IRD1, GTPBP10, GTPBP6, GUCD1, H2AZ2, HACD1, HAPLN3, HARBI1, HAUS8, HCLS1, HCN2, HDAC3, HEATR3, HELB, HELLS, HELQ, HENMT1, HGS, HGSNAT, HHIPL1, HHLA1, HM13, HMMR, HNRNPUL1, HORMAD1, HPS1, HSD17B6, HSF1, HSF2BP, HSPBAP1, HYKK, IDNK, IFI35, IFNGR2, IFT140, IFT52, IFT54, IFT56, IFT81, IGHMBP2, IGLON5, IKZF4, IL13RA2, IL27RA, IMMP2L, INPP5B, INSR, INSYN1, INTS1, INTS15, INTS3, IP6K1, IQCN, IRAK1BP1, ITFG2, JAG2, KANK2, KANSL1L, KATNIP, KCNQ2, KCTD18, KDM2A, KDM2B, KDM3B, KDM4B, KEL, KIAA0319L, KIF15, KIF3C, KIF5A, KLF11, KLHDC1, KLHDC4, KLHL18, KLHL21, KLHL27, KLHL36, KLHL41, KLKB1, KMT5B, KPNA6, KYAT1, LARP1, LARP4, LASP1, LAT2, LEMD2, LETM1, LETM2, LHPP, LIMK2, LIN9, LMAN2L, LMTK3, LRIT3, LRP1, LRRC4B, LRRC56, LRSAM1, LSM12, LSM4, LSMEM2, LURAP1, LYRM1, LYRM7, MACROD1, MAML1, MAN2A2, MAP1S, MAP3K10, MAP3K11, MAP4K2, MAPK3, MAPT, MARK2, MARK4, MARVELD2, MAU2, MBD3, MCAT, MCM3AP, MECR, MED15, MEGF8, METTL16, METTL22, METTL6, MFSD11, MFSD12, MGME1, MGRN1, MIGA1, MIGA2, MINK1, MIS18BP1, MLH3, MMS19, MMS22L, MOK, MPHOSPH9, MRM1, MRNIP, MROH1, MRPL4, MRPL48, MRPS18A, MSS51, MTA1, MTCH2, MTF1, MTOR, MVB12A, MYCBPAP, MYH7B, MYO19, MYOM2, MZF1, N4BP2L1, N4BP2L2, NAAA, NABP2, NANS, NATD1, NCAPD2, NCLN, NDST1, NEDD1, NEK4, NEK9, NEURL2, NF2, NFATC2IP, NFATC3, NFIC, NFX1, NINL, NIPAL4, NIPSNAP1, NLGN2, NLRX1, NME5, NMT1, NPLOC4, NPRL3, NRIP2, NSD1, NSMCE1, NSUN3, NSUN4, NT5C2, NT5M, NTAN1, NTN5, NUDT6, NUFIP2, NUP107, NUP155, NUP160, NUP210, NUP37, NUP85, NUP88, NVL, ODF2, OGDH, OMA1, OPA3, ORAI2, OSCP1, P2RX4, P2RX7, PAAF1, PACSIN3, PAFAH2, PALB2, PALM, PAN2, PANK2, PAOX, PARP2, PBLD, PBXIP1, PCGF6, PCNX3, PCYT1A, PDCD11, PDE6D, PDPK1, PDPR, PEDS1, PEMT, PFKFB4, PGAP2, PGD, PHACTR4, PHAF1, PHF20, PHKA2, PHRF1, PHYH, PI4K2A, PI4KA, PI4KB, PIAS4, PIGF, PIGL, PIGU, PIK3CD, PIN1, PINX1, PIP5KL1, PISD, PITPNA, PKN1, PLAAT1, PLAAT2, PLAAT3, PLBD2, PLCD4, PLEC, PLEKHM2, PLK1, PLOD1, PMS2, PODXL2, POGZ, POLR3A, POLR3E, POR, POU6F1, PPFIA1, PPFIA3, PPIH, PPIP5K1, PPP1R10, PPP1R12C, PPP1R13B, PPP1R13L, PPP1R36, PPP1R42, PPP2R2D, PPP6R2, PRIMPOL, PRKACA, PRKAR2A, PRMT7, PROCR, PROSER2, PRPF3, PRPF40B, PRPF6, PRR12, PRR14L, PRTFDC1, PRUNE1, PSKH1, PSMA6, PTGES3, PTPA, PTPN11, PTPN9, PUS7, PXMP2, QRICH1, QRSL1, R3HDM4, RAB11FIP1, RAB11FIP3, RAB11FIP4, RAB17, RAB32, RAB35, RAB3D, RAB40B, RABL6, RAD52, RANBP10, RBL1, RBMS2, RBSN, RCC1, RCC1L, RCOR2, RDM1, RDX, RECQL5, REEP1, RELB, REST, RETSAT, RFC5, RFX1, RHBDD1, RINT1, RMC1, RNASEL, RNF114, RNF135, RNF168, RNF170, RNF214, RNF216, RNFT2, RNPC3, RNPEP, RPA2, RPP14, RRH, RRP1B, RSPH9, RTBDN, RTF2, RUFY1, RUVBL2, SAMD15, SAMHD1, SAP30BP, SAXO1, SAXO2, SCAMP4, SCARB1, SCRN3, SDHB, SDHC, SEMA4B, SEMA6C, SEPSECS, SERPINF2, SETD1B, SETDB1, SEZ6L2, SFI1, SGK2, SH2B2, SH2B3, SH3GL1, SH3YL1, SHISA5, SIL1, SIMC1, SIRT2, SIRT4, SIRT5, SLA2, SLC11A2, SLC12A9, SLC13A3, SLC23A2, SLC25A16, SLC25A17, SLC25A20, SLC25A23, SLC25A33, SLC25A41, SLC25A44, SLC26A1, SLC26A8, SLC27A1, SLC27A4, SLC35E1, SLC38A10, SLC43A2, SLC44A2, SLC45A4, SLC7A6, SLC9A8, SLX4, SMARCA4, SMARCB1, SMARCC2, SMARCD3, SMIM17, SMIM7, SMTNL2, SMURF2, SMYD4, SNAP23, SNAP29, SNTA1, SNUPN, SNX15, SNX32, SNX4, SPDYC, SPNS2, SPTAN1, SPTSSA, SRD5A2, SS18L1, ST20-MTHFS, STAP2, STARD3, STMN3, STPG1, STPG4, STRADA, STX12, STX5, STYXL1, SUFU, SULT6B1, SUMF1, SUZ12, SVOP, SWI5, SYNGR2, SYNRG, TADA2A, TAF12, TAF13, TAMM41, TANGO6, TAOK1, TAPBP, TAS2R39, TAS2R8, TATDN3, TBC1D13, TBC1D14, TBC1D25, TBCCD1, TCN2, TCTN2, TECPR1, TECPR2, TERF2, TET1, TEX264, TFB1M, TFR2, TGDS, THAP4, TIPIN, TK2, TLCD3A, TMC2, TMED8, TMEM106A, TMEM120B, TMEM143, TMEM14C, TMEM192, TMEM222, TMEM233, TMEM265, TMEM38A, TMEM38B, TMEM62, TMEM91, TMOD4, TMPRSS5, TNFRSF11A, TNFSF13B, TNPO2, TNRC18, TNRC6B, TOM1L2, TONSL, TOP3A, TOP6BL, TPD52L2, TPK1, TPX2, TRAFD1, TRAP1, TRIM27, TRIM4, TRIOBP, TRIP4, TRNAU1AP, TRPC4AP, TRPV1, TRPV6, TRUB2, TSC1, TSC2, TSLIG1, TTC23, TTC9C, TTI1, TTLL1, TTPAL, TUBD1, TUBGCP5, TULP1, TULP3, TVP23A, TYK2, UBAP1L, UBE2D4, UBE2K, UBE2L3, UBE4B, UBIAD1, UBN1, UCMA, UEVLD, UFD1, ULK4, UNC45A, UNK, UPK1A, URM1, USP10, USP4, USP42, UTP23, UTP4, VHL, VPS13D, VPS51, VPS53, VSIG1, WBP1L, WBP2NL, WDHD1, WDR25, WDR59, WDR64, WDR81, WDTC1, WFDC3, WHAMM, WIPF2, WIPI2, WNK3, WWP2, XPNPEP3, XRCC1, YARS1, YEATS2, YJU2, YPEL1, ZBTB25, ZC3H12D, ZC3H4, ZC3H7B, ZCCHC14, ZCCHC8, ZDHHC5, ZER1, ZFAT, ZFP28, ZFX, ZFYVE1, ZFYVE9, ZGPAT, ZKSCAN5, ZMAT1, ZNF140, ZNF143, ZNF157, ZNF16, ZNF18, ZNF200, ZNF251, ZNF274, ZNF341, ZNF346, ZNF383, ZNF41, ZNF426, ZNF44, ZNF442, ZNF444, ZNF471, ZNF500, ZNF532, ZNF585B, ZNF597, ZNF605, ZNF625, ZNF689, ZNF7, ZNF713, ZNF74, ZNF79, ZNF791, ZNF792, ZNF821, ZNF823, ZNFX1, ZRSR2, ZSCAN10, ZSCAN21, ZSCAN4, ZSWIM3, ZSWIM4, ZZEF1

Column: 41467_2022_33140_MOESM5_ESM.xlsx-322320_3_data_set_6842449_rh6lh-NEU_PG_m3
Caption: segregation, we identified pathways that are differentially weighted in each microglia subtype using gene module**2**  Supplementary Data 2
Genes (1025): ABCA12, ABHD2, ABHD6, ABL1, ACAD11, ACAP2, ACTN4, ADAM23, ADAM33, ADAMTS17, ADCY1, ADCY8, ADCY9, ADGRB3, ADGRD1, ADGRF4, ADK, ADRA1D, ADRB2, ADTRP, AFAP1L1, AFDN, AFF3, AFP, AGBL4, AGL, AK5, AKAP13, ALDH3B1, ALOX15, AMIGO2, AMPH, ANAPC4, ANK2, ANKRD27, ANKRD28, ANKRD33B, ANO3, ANOS1, ANTXR2, ANXA4, ANXA5, APBA2, APBB2, ARHGAP15, ARHGAP21, ARHGAP26, ARHGAP31, ARHGAP32, ARHGAP40, ARHGAP44, ARHGEF2, ARHGEF28, ARK2C, ARL15, ARL5C, ARL6, ARMC3, ARMC9, ARMH4, ARPP21, ASAP1, ASAP2, ASGR2, ASIC2, ASTN1, ASTN2, ATG7, ATP2B4, ATP8A1, B3GALT5, B4GALNT3, BACE2, BARX2, BBS9, BCAT1, BCL2L1, BICC1, BMAL1, BMERB1, BMPER, BMPR1A, BRINP1, BRINP3, BTBD9, BTG3, C13orf42, C14orf132, C1QL2, C1QTNF2, C1orf146, C1orf87, C20orf96, C21orf91, C6orf58, CACNA1C, CACNA1E, CACNA1F, CACNG3, CACNG6, CADM1, CADPS, CADPS2, CALD1, CAMK1D, CAMK2D, CAMKMT, CAMTA1, CAPN14, CAPS2, CASP2, CASP9, CBFA2T3, CBLN2, CCDC102B, CCDC110, CCDC122, CCDC125, CCDC171, CCDC180, CCDC191, CCDC3, CCDC85A, CCNB1IP1, CCNP, CCNY, CCSER1, CCSER2, CD163L1, CD38, CD40, CD47, CDC40, CDH1, CDH11, CDH18, CDH2, CDH20, CDH22, CDH6, CDK14, CDK6, CDON, CDYL, CELF2, CELF4, CEMIP2, CEP112, CERS3, CERS6, CFAP52, CFHR5, CHCHD6, CHRD, CHRNB4, CHST8, CHST9, CKLF, CLMP, CMTM8, CMYA5, CNIH3, CNKSR2, CNN3, CNTN3, CNTN5, CNTNAP4, CNTNAP5, COBL, COBLL1, COL14A1, COL16A1, COL22A1, COL27A1, COL5A1, COL8A1, COQ8B, CPNE4, CPQ, CRACDL, CRPPA, CRYM, CSMD3, CTDSPL, CTNNB1, CTNND1, CTNND2, CUX1, CUX2, CXXC4, CYFIP1, CYP2E1, CYP39A1, CYRIA, CYTH3, DAB2IP, DAPK1, DCAF6, DCBLD1, DCC, DCLK1, DCLK2, DCP2, DDHD1, DDI2, DDR2, DENND11, DENND1A, DENND4C, DEPTOR, DGKB, DGKG, DGKI, DHRS7C, DIAPH2, DIP2A, DIPK2A, DLG1, DLG5, DLGAP1, DLGAP2, DLGAP3, DMD, DMP1, DNAAF11, DNAH6, DNAH9, DNAJC5G, DNHD1, DNMT3B, DOCK4, DOCK8, DOCK9, DOK5, DPP10, DPP4, DPY19L1, DPYD, DRC11, DRP2, DSCAM, DSG2, DSG3, DTX4, DUSP22, DYNC1I1, DZIP1L, E2F7, ECT2, EDIL3, EDNRA, EEIG1, EEPD1, EFHD2, EFNA5, EGFLAM, EHD3, ELAVL4, EML6, EMX2, ENOX1, EOGT, EPB41L2, EPB41L4A, EPDR1, EPHA10, EPHA3, EPHB1, EPHB2, EPHX4, ERC2, ERICH3, ESPL1, ESRRG, ETV4, EVL, EXOC1L, EYA4, F11R, FAM120B, FAM13A, FAM13B, FAM171A1, FAM184B, FAM20A, FAM3D, FAM53B, FAM81A, FAP, FAR2, FARP1, FAT1, FBLN7, FBXL2, FBXO10, FCHO2, FCHSD2, FEZF2, FFAR4, FGD6, FGF18, FGFR1OP2, FGG, FHAD1, FHL2, FHOD1, FHOD3, FKBP1B, FMN1, FMN2, FMNL2, FMNL3, FNBP1L, FNDC3A, FNDC3B, FOXP2, FREM3, FRMD4A, FRMD5, FSIP1, FSTL1, FSTL4, FXYD5, FYB2, GAB1, GAB2, GABRA2, GABRA3, GABRA4, GABRA5, GABRB1, GABRB3, GALNT14, GALNT3, GARNL3, GAS7, GASK1B, GBE1, GDA, GFOD1, GFRA2, GIPC2, GLCCI1, GLIS1, GLP2R, GLRA3, GLS, GMNC, GNAI1, GNG4, GPA33, GPCPD1, GPR158, GPR161, GPR75, GPSM2, GRAMD1B, GRAMD1C, GREB1, GRIA2, GRIK2, GRIK3, GRIK4, GRIN2B, GRK3, GRM7, GSAP, GSG1L, GSG1L2, GUCY1A1, GUCY1A2, GYG2, GYPC, HACE1, HACL1, HAPLN2, HBEGF, HCN4, HCRTR2, HDAC4, HDX, HECW1, HEY2, HGF, HIVEP1, HIVEP3, HMCN1, HNMT, HR, HS3ST2, HS3ST4, HS6ST1, HS6ST2, HS6ST3, HSD17B7, HTR1B, HTR1F, HTR3B, HTR4, HTR6, HTRA4, IFIH1, IFT57, IGF1R, IGFBP2, IGSF21, IGSF9B, IKZF2, IL17D, IL17RD, IL1RAP, IL1RAPL2, IL34, IL6R, INCENP, INHBA, INPP4B, INSYN2A, INTS6L, IPCEF1, IQCJ, IQCJ-SCHIP1, IQGAP1, IQUB, IRF2, ITGB8, ITPR2, JADE1, JADE3, JAKMIP1, JAM3, JARID2, JAZF1, KALRN, KAZN, KBTBD12, KCNAB1, KCNB1, KCNB2, KCNC2, KCNG3, KCNH1, KCNH5, KCNH7, KCNH8, KCNIP3, KCNJ3, KCNMA1, KCNN1, KCNN2, KCNN3, KCNQ3, KCNQ5, KCNS1, KDF1, KDM7A, KHDRBS2, KHDRBS3, KIAA1217, KIAA1549, KIAA1549L, KIAA1671, KIAA2012, KIF16B, KIF23, KIFAP3, KIFC3, KL, KLF12, KLF7, KLF8, KLHL2, KLHL29, KLHL32, KLHL4, KLHL8, L3MBTL3, LAMA2, LAMA4, LAMB1, LAMC1, LAMC2, LARS2, LDB2, LDB3, LDLRAD3, LDLRAD4, LEP, LGALS3, LGI4, LGR6, LMBR1, LMNA, LNX1, LNX2, LONP2, LOXL2, LPP, LRFN2, LRP1B, LRP2, LRRC23, LRRC55, LRRC7, LRRK2, LRRTM3, LRRTM4, LTK, LURAP1L, MACF1, MAGI1, MAGI2, MAGI3, MALRD1, MALT1, MAN1A2, MAN2A1, MAOB, MAP2K6, MAPK13, MARK1, MAST4, MATN2, MATN4, MBOAT2, MCF2L2, MCHR2, MDFIC2, MDGA2, ME1, MED12L, MED27, MEF2A, MEF2C, MEIS2, MEIS3, MEOX2, MET, METTL24, METTL25, METTL9, MFSD6, MGLL, MICAL3, MINDY3, MKX, MLIP, MLLT3, MMP16, MPPED2, MRTFB, MSANTD2, MSR1, MSRB3, MTCL1, MTMR11, MTTP, MTUS2, MYB, MYH9, MYO1D, MYO1E, MYO5A, MYO5C, MYPN, NAB1, NALF1, NAV2, NAV3, NBEAL2, NCALD, NCAM2, NCK1, NCK2, NCOA3, NDST3, NEBL, NECAB1, NECTIN3, NEDD9, NEGR1, NEK11, NELL1, NELL2, NETO2, NEURL1B, NEUROD6, NFIB, NGEF, NHSL2, NHSL3, NIM1K, NKAIN2, NKD1, NLGN1, NLK, NLN, NPAS2, NPFFR2, NPNT, NR2F1, NR3C1, NR3C2, NRCAM, NRG1, NRG3, NRGN, NRP2, NRSN2, NRXN3, NTRK3, NUMB, NXPH3, OLFM2, OLFM3, OLR1, OPCML, OPN3, OPN4, OSBP2, OSBPL10, OSBPL1A, OSBPL3, OTOGL, OVCH1, OVOL2, OXR1, P3H2, P4HA1, PAM, PAPLN, PAPPA2, PAPSS2, PARM1, PBX1, PCDH10, PCDH17, PCDH7, PCDH9, PCLO, PCNX2, PCSK2, PDE10A, PDE1A, PDE3A, PDE4A, PDE4D, PDK3, PDS5B, PDYN, PDZD2, PDZRN3, PDZRN4, PEPD, PGM2L1, PHACTR2, PHC2, PHF20L1, PHF21B, PHF8, PI15, PIEZO2, PIK3C2G, PIR, PIWIL4, PKNOX2, PKP1, PLA2G4A, PLCB1, PLCH1, PLCL1, PLCL2, PLEKHA2, PLEKHA5, PLEKHG7, PLEKHH2, PLEKHM3, PLPPR4, PLXDC1, PLXDC2, PLXND1, POPDC1, POU3F1, POU6F2, PPARGC1B, PPEF1, PPFIA2, PPHLN1, PPM1H, PPM1L, PPP1R12A, PPP1R12B, PPP1R21, PPP1R9A, PPP2R1B, PPP2R5A, PRAG1, PREP, PREX1, PRICKLE1, PRKAG2, PRKAR2B, PRKCA, PRKD1, PRKG1, PRMT8, PROKR2, PRRC2B, PRRG1, PRSS12, PSD3, PTBP3, PTDSS1, PTEN, PTER, PTGFRN, PTGS1, PTK2, PTK2B, PTPN14, PTPN4, PTPRB, PTPRF, PTPRG, PTPRK, PTPRN2, PTPRQ, PTPRR, PXYLP1, QTMAN, R3HDM1, RAB26, RAB27A, RAB38, RAB39A, RAB3B, RAB3GAP1, RADIL, RAI14, RALGPS2, RAMP1, RAMP3, RAP1GAP2, RAP1GDS1, RAPGEF2, RAPGEF4, RAPGEF5, RASAL1, RASAL2, RASGEF1A, RASGEF1B, RASGEF1C, RASGRP1, RASSF6, RAVER2, RBM11, RBM24, RBPJL, RCAN2, RCBTB1, RCSD1, RDH10, REEP3, RFTN1, RGS7, RHBDF2, RHOBTB1, RHOBTB3, RHOJ, RHOU, RIMBP2, RIMS1, RIMS2, RIMS3, RIPK2, RIT2, RNF125, RNF144A, RNF2, RNLS, ROBO3, RORA, RORB, ROS1, RP1, RPS6KA3, RPS6KA6, RPS6KC1, RSPO1, RSPO3, RTKN2, RUNX1T1, RUNX2, RYR2, RYR3, SAP130, SATB2, SCAI, SCARA5, SCN5A, SCRG1, SDCBP2, SDK2, SEC14L1, SEC24D, SEMA3A, SEMA3E, SEMA4A, SEMA5B, SEMA6D, SERPINI2, SESN1, SESN3, SESTD1, SETBP1, SEZ6L, SF3A3, SGCD, SGCG, SGIP1, SGPL1, SGSM1, SGTB, SH3BP5, SH3GLB2, SH3RF1, SHISA9, SHLD1, SHROOM3, SIAE, SIRPA, SKAP2, SLC12A2, SLC16A10, SLC16A2, SLC16A7, SLC20A2, SLC24A2, SLC25A24, SLC25A42, SLC26A4, SLC2A12, SLC2A13, SLC2A9, SLC30A10, SLC30A3, SLC35B2, SLC35F1, SLC35F3, SLC35F4, SLC37A1, SLC38A11, SLC39A11, SLC39A8, SLC44A3, SLC44A5, SLC4A7, SLC5A4, SLC6A11, SLC6A20, SLC7A11, SLC7A14, SLC8A1, SLCO3A1, SLFN5, SLIT1, SLIT3, SLK, SMAD1, SMAD3, SMCO4, SMIM2, SMPD3, SMURF1, SMYD2, SND1, SNX25, SORBS1, SORCS1, SORCS2, SPAG17, SPAG6, SPECC1, SPIDR, SPINK5, SPMIP2, SPOCK1, SPON1, SSBP3, ST6GALNAC5, ST7, STAC2, STAMBPL1, STARD9, STEAP3, STK39, STOX1, STUM, STXBP5L, STYK1, SULF2, SUPT3H, SUSD1, SUSD4, SV2B, SVIP, SYBU, SYN3, SYNJ2, SYNPO2, SYPL1, SYT12, SYT16, SYT6, TACC1, TAFA1, TAFA2, TANC2, TBC1D1, TBC1D8B, TBL1X, TBR1, TBX15, TBX20, TCERG1L, TECTA, TENM2, TENM3, TENM4, TESPA1, TEX35, TGFBR1, THEMIS, TINAG, TLE1, TLE4, TMC1, TMEFF2, TMEM131, TMEM132B, TMEM132D, TMEM150C, TMEM178A, TMEM178B, TMEM244, TMEM245, TMEM266, TMEM65, TMOD3, TMTC1, TNC, TNFAIP6, TNFRSF10B, TNFRSF11B, TNFSF18, TOX, TPM1, TPST2, TRAM2, TRANK1, TRERF1, TRIM36, TRIM54, TRIM6, TRIQK, TSHZ3, TSPAN15, TSPAN33, TSPAN9, TTC17, TTC39B, TTC39C, TTLL11, TUB, TULP4, TXNRD3, TYR, UBE2E3, UBXN2A, UGGT2, ULK2, UNC45B, UNC5A, UNC5C, UNC5D, URB1, USH1C, USP43, USP46, UTRN, VASH2, VAV2, VAV3, VEGFD, VGLL3, VGLL4, VIPR1, VIPR2, VSIG8, VSTM2L, VWA3B, VWC2L, VXN, WDPCP, WDR1, WDR49, WFS1, WNT2, WNT7A, WSCD1, WWC1, XKR6, XKR7, XYLT1, ZBTB7C, ZDHHC2, ZFP64, ZFYVE28, ZNF185, ZNF236, ZNF254, ZNF365, ZNF385B, ZNF827, ZNF831
